Paper: PMC6717745
Gene lists read by software from the paper's tables and supplementary files (Rummagene). Names were converted to human gene symbols, whatever the organism studied; row order is not kept.

Column: MOL2-13-1887.nxml--Protein_id
Caption: A total of **2**  Proteins upregulated in diabetics versus nondiabetics, both in tumor and in adjacent mucosaEIF1AYMMABTIMM8BMRPL18MRPL53TIMM8A
Genes (6): EIF1AY, MMAB, MRPL18, MRPL53, TIMM8A, TIMM8B
